Paper: PMC9077383
Gene lists read by software from the paper's tables and supplementary files (Rummagene). Names were converted to human gene symbols, whatever the organism studied; row order is not kept.

Column: mmc2.xlsx-Sheet1-Unnamed_0
Caption: the Myc pathway genes. As shown in Figures 2D (upper panel) and S3C–S3E and **Table S1**  Table S1. E2F target gene (200) expression (RPKM) in C4-2-tet-shRB cells, related to Figure 2Note: DHT-downregulated genes (fold-change < 1.5) are highlighted in red
Genes (200): AK2, ANP32E, ASF1A, ASF1B, ATAD2, AURKA, AURKB, BARD1, BIRC5, BRCA1, BRCA2, BRMS1L, BUB1B, CBX5, CCNB2, CCNE1, CCP110, CDC20, CDC25A, CDC25B, CDCA3, CDCA8, CDK1, CDK4, CDKN1A, CDKN1B, CDKN2A, CDKN2C, CDKN3, CENPE, CENPM, CHEK1, CHEK2, CIT, CKS1B, CKS2, CNOT9, CSE1L, CTCF, CTPS1, DCK, DCLRE1B, DCTPP1, DDX39A, DEK, DEPDC1, DIAPH3, DLGAP5, DNMT1, DONSON, DSCC1, DUT, E2F8, EED, EIF2S1, ESPL1, EXOSC8, EZH2, FASTKD4, GINS1, GINS3, GINS4, GSPT1, H2AX, H2AZ1, HELLS, HMGA1, HMGB2, HMGB3, HMMR, HNRNPD, HUS1, ILF3, ING3, IPO7, JPT1, KIF18B, KIF22, KIF2C, KIF4A, KPNA2, LBR, LIG1, LMNB1, LUC7L3, LYAR, MAD2L1, MCM2, MCM3, MCM4, MCM5, MCM6, MCM7, MELK, MKI67, MLH1, MMS22L, MRE11, MSH2, MTHFD2, MXD3, MYBL2, MYC, NAA38, NAP1L1, NASP, NBN, NCAPD2, NME1, NOLC1, NOP56, NUDT21, NUP107, NUP153, NUP205, ORC2, ORC6, PA2G4, PAICS, PAN2, PCNA, PDS5B, PHF5A, PLK1, PLK4, PMS2, PNN, POLA2, POLD1, POLD2, POLD3, POLE, POLE4, POP7, PPM1D, PPP1R8, PRDX4, PRIM2, PRKDC, PRPS1, PSIP1, PSMC3IP, PTTG1, RACGAP1, RAD1, RAD21, RAD50, RAD51AP1, RAD51C, RAN, RANBP1, RBBP7, RFC1, RFC2, RFC3, RNASEH2A, RPA1, RPA2, RPA3, RRM2, SHMT1, SLBP, SMC1A, SMC3, SMC4, SMC6, SNRPB, SPAG5, SPC24, SPC25, SRSF1, SRSF2, SSRP1, STAG1, STMN1, SUV39H1, SYNCRIP, TACC3, TCF19, TFRC, TIMELESS, TIPIN, TK1, TMPO, TOP2A, TP53, TRA2B, TRIP13, TUBB, TUBG1, UBE2S, UBE2T, UBR7, UNG, USP1, WDR90, WEE1, XPO1, XRCC6, ZW10
